Paper: PMC6109294 (part 2 of 4)
Gene lists read by software from the paper's tables and supplementary files (Rummagene). Names were converted to human gene symbols, whatever the organism studied; row order is not kept.

Column: 13045_2018_650_MOESM1_ESM.xlsx-ST11_KEGG_genesets-Unnamed_24
Genes (148): ADCY4 ACSM4 FMO3 SUV39H1 CR1 ITGA11 UCP1 SRP68 RASGRP3 NEFM UGT1A3 ABCC5 THOC1 CTH SNCAIP PSMD2 POLR3B IL1A AKT2 UGT2B11 PMAIP1 ITGA7 RXRB PLA2G12B POLA2 IL11RA DDB1 HLA-DMB EXTL1 WNT10A B4GALT2 HLA-DPB1 NFKBIE SMAD3 GUCY1A2 MAPK13 ECHS1 KLHL9 NOS2 CTBP2 PLA2G2A ZCCHC7 TACR2 NIT2 HLA-G ATP6V0D1 SKP1 HSD17B6 PIWIL4 NFKBIA UGT1A4 NOP58 LARS1 PIKFYVE MT-CO2 ERBB3 DEGS1 IKBKE AKT3 FCGR3A PGF ACACB CYP2B6 PYGM PLA2G2E CALML5 MT-CO3 ADIPOR1 AK2 TOP3A GOT1 CSF2 ARPC3 BET1L C1QB MAN1A2 FGFR1 RPS16 SUCLG1 INPP5K PRG2 ME2 ADH4 PLPP1 HLA-A MT-ATP8 GTF2H1 POLE ERBIN DLAT PLCD3 AKT1 EMD CREB3L2 WNT9B IFNA7 LAMP3 RPS6KB2 GSTM2 PAOX B3GALT2 CD3D AGXT PLA2G4A THY1 GLYCTK STAT6 PRKX RELN LDHAL6B RB1 PRF1 NHERF2 MGST3 MAT2B WASF3 CACNA1B KIR2DS5 IKBKB CCL14 GRIN2C IFNA16 NME2 CYP2C9 HK1 MAP2K2 NTRK1 GPLD1 OR4K17 GALNT3 TPM2 CTF1 NNMT RBL1 CTNNA1 STAT5B PRSS2 RPS6KB1 NR5A2 MAP2K1 HK2 PFN1 SEMA3F CSNK1G2 TAS2R16 PDGFRB PGM1 ALDH7A1

Column: 13045_2018_650_MOESM1_ESM.xlsx-ST11_KEGG_genesets-Unnamed_25
Genes (141): PSMD3 MAP2K2 PYCR1 CD3E NPY5R PLRG1 GOT1 ITGA5 NEIL3 MAPK3 GRB2 TUBB2A PTGS1 AXIN2 HLA-DQA1 CD19 ADCY3 MCM7 FTCD ATP6V1F ALDH3B2 CTBP2 POLE2 IL2 RAB11B GRIA2 VAV2 NRAS POLR3C BRAF PAK6 PLA2G12A C1QA ITGA3 RPL27 UGT2B17 PIK3R5 LPL BID RNASE3 FCGR2A HSD17B7 UBR5 NCOR2 PTGS2 TKTL1 FLT1 GSTM5 CSNK1E SKP2 MAP3K7 FGFR2 NODAL PLA2G10 PIGC HK1 UGT2A3 CCL15 SPHK1 ALDH9A1 APAF1 ENO1 TAS2R4 POLR2A AK4 WNT9A TGFB2 ALDOA TSC1 PPOX ABCA12 TAF6L MLYCD DSC2 STX18 AKT1 CLDN20 UGT2B15 SARDH UGT1A10 SYNJ1 PDPK1 IQGAP1 GSTA3 ACTG1 B3GALT1 IKBKB F12 CLTCL1 HMGCS2 DLD C8G OR2L8 PFN2 GAA NME3 AKT2 RAD54B PIKFYVE PYGL ALG10 NFKB1 LDHA COX7B SNU13 KCNQ1 PKLR SMAD3 ACOX2 KRAS ASH1L GALNT17 MAPK1 MAT2A OGDHL AKT3 PLA2G2A COX5B EXTL2 HLA-DMA ATP6V0A4 ITGA11 PLPP2 CD81 PDX1 VPS37D SGPP1 HLA-G VARS1 MAPK13 CDK4 ATP5PD IFNA8 SKP1 NFKB2 MYLK PIDD1 ADH5 RXRG MYC INPP5K

Column: 13045_2018_650_MOESM1_ESM.xlsx-ST11_KEGG_genesets-Unnamed_26
Genes (140): ERCC1 UGT2B11 POLR3F ARF1 LAMC2 ADCY2 MAP3K7 ABCG1 PLTP ITGB2 IL4 GRIN2D MDM2 ATP1A1 PRKAG2 CTSL CCL14 GSTM1 EHHADH PLA2G4B ALDH9A1 MAPK14 KIR3DL1 PIK3R5 CR2 COX8C ALDH3A2 PLCD4 UGT1A8 ALDH1B1 PEX11G COL5A1 RAC3 STX4 GSTA1 HK3 SMAD4 ARNT ARRB2 NEU4 CCKAR CCL28 ASS1 PECAM1 PFKP CTBP1 SCNN1G DKC1 PYGL TCF7 AMDHD1 ADH5 PRKX CYP2A13 GOSR1 GTF2F2 ULK2 AKT1 MAPK3 HLA-DPA1 ARPC2 CACNA1C SETD1B PLA2G5 NDUFA2 NCR1 RFXANK HLA-G BMP8A ATP6V0A4 ALG11 PIP5K1A DSG2 F13A1 MTR SMAD3 PARS2 LAMC1 ALDH4A1 IKBKB ROBO3 UGT1A1 PC GALNT1 PLA2G4A FCGR2B FGFR1 SOS1 CASP3 ITPR3 TPM3 ADCY3 CCDC12 MAP2K2 LDHAL6A MS4A1 NFKBIE COP1 AMT IFNA10 LPCAT3 UGT2A3 UBE3A NFKB1 MT-CO1 CTNNBIP1 POLR3C EXOC3 IL24 CNOT4 AKT2 IMPA1 IL1A PRSS1 CYP2C19 PLA2G2C FBXW11 FTH1 TGFA PSMC6 SMAD1 POLD1 KMO NFKBIA ALDOC TDG IKBKE EXTL3 MDH2 PDPK1 SLC1A2 FCGR3A TPM1 LDHA TGFB1 ST8SIA1 AKT3 RPS17 POLA2 CASP5

Column: 13045_2018_650_MOESM1_ESM.xlsx-ST11_KEGG_genesets-Unnamed_27
Genes (135): PRKACA ASPA CUL2 CTNNA1 CBS TCF7L2 DMD HLA-DQA2 ABCB9 MYL6 RPL26 JAK1 ACTG1 UGT1A3 CDH1 AKT1 ACOX3 IMPA2 CHDH AKT2 UGT2B11 DAAM2 NCK1 C1QC NHP2 UBE2G2 CANT1 ENO1 ITPR3 TFRC PLA2G2F IFNA13 STAT5A GSTA2 PAFAH1B2 MAGOHB GPI NEFH POLR2D DNALI1 GNAI1 CAD CNOT7 ADCY1 APEX2 POLD2 GADD45A RPS6KB2 PCCB UGT1A4 TCF7 ITPKA CASP3 GLA GALT MYC ACTN1 SNAP25 POLR3G IQGAP3 PSMD1 HEMK1 UGT2A3 HLA-DPB1 POLD1 IL12B PERP UGT2B10 OR11G2 NUCLEOLIN LTBR PLA2G2A FCGR2B COL4A6 HMGCS1 FLT3 BEX3 DGKQ CD22 DOT1L ALG8 ABCB4 IFNA17 AIRE MAPK3 ALDH18A1 IRS2 NDUFA3 RPS6KA2 WNT9B MAP2K3 MAPK1 CCKBR COX7A1 C8B SOS1 SPRED1 CAB39 GNB3 F11 GTF2F1 IKBKB CHP2 UBE2R2 MYL12A PSENEN ITGA2B CGA SDHA ADIPOQ MAPK13 DLAT KIR3DL2 BRAF TNFRSF1A ACACA ALDOB ST3GAL2 MARS2 PDPK1 CALML5 DVL3 TOP3B UGT1A7 ALDH3A2 RAC3 HCST GSK3B FGF14 CYP2C8 VPS28 PIK3R5 IL5 RB1 SUCLA2

Column: 13045_2018_650_MOESM1_ESM.xlsx-ST11_KEGG_genesets-Unnamed_28
Genes (134): MAPK12 TNFRSF1A HIBCH MAT1A PRKACB CYP2C9 UGT2B15 PLA2G12B SMAD4 HLA-DPB1 DMD PIP5K1A HSPA8 IL12A ALOX12 CCL15 COP1 GRB2 CTLA4 CHMP2B PIGR PLA2G2D ADH1A PKM UGT1A4 MAPK1 ITGA7 CFTR NTSR1 GAR1 KRAS MAPK3 ST3GAL1 CD79B ITGB7 NCR2 HLA-DQA1 ALDH5A1 VEGFD RNASEH2A USE1 CACNA2D3 RAC1 LRP1 MAP2K1 ALDH2 TKFC POLR2C RPS6KA3 IFNA14 ETNK2 CD22 AMACR PIAS2 ACACB SAT1 ACER1 LCMT1 GNE TCF7L2 COX7A2 CBS SUCLG1 LIG3 HLA-DRB4 POLR3B ITGA11 MDH1 NPY1R CD79A CYP3A7 ATP6V0E2 RPL24 PLA2G4A CACNA1C TCF7 PRKX GRIA1 MTMR7 GSR MDM2 JAM2 UGT2B7 HSPA1A PLA2G4E ITPA SSBP1 NFAT5 UBE2G1 STAG1 ITPKB RXRA NSD2 ATP1A3 NDUFA1 PLA2G5 NFATC4 UGT1A1 AP1B1 NOD2 TBL1XR1 PSMC4 C8A LAMB2 AMPD1 IKBKB TENT4A WNT7A SHH OR11L1 CARS1 AKT2 PIK3R5 ATP6V0A2 JAK2 JAG2 ABL1 TLR5 GADD45G POLR3F GNAI2 POLR2L ALG2 ADCY3 PTK2 ACSL5 IL10 CALML5 ALDH7A1 WARS2 POLD2 GTF2E2 SMAD2 FGF17

Column: 13045_2018_650_MOESM1_ESM.xlsx-ST11_KEGG_genesets-Unnamed_29
Genes (132): HLA-DQB1 B4GALT5 DPAGT1 CACNA1D HDC CTSK TUBA3D GSS ASS1 ITGA5 MVB12A CYP2C9 ABL2 PDE3B ABCB1 IRS2 MAPK13 CALML5 PLA2G4A TRIM37 ATP6V0D1 LPCAT2 POLR3F FLT3LG UGT1A6 IFNA21 POLE RPL29 VAV2 CAB39L LSM7 IARS1 NAGS NUDT2 IL2 RB1 MAP2K1 RFXANK DLD NOP10 DGKB ALDH5A1 PFKP PSMB3 STX5 SELL TIRAP CSF2 GOT2 MYC MAP3K7 NFATC4 NFKB1 GRB2 UGT1A1 GZMB ADH1A EI24 FMO5 CSNK2A1 LAMB3 PEX5 HLA-DRB5 CFL2 COX8C HLA-G SEMA6D MAPK1 GSTA4 MAP2K5 FYN FGF16 MAPK14 AHCYL2 DVL2 PIP5K1B CAMK2A PRKACG CTH JAK3 COX4I1 F13B PDGFRB AKT3 PLPP1 SV2C MT-CO3 UGT1A3 CACNA2D3 PLA2G12B RELA ILK CYP3A7 LEPR ADCY2 POLR1H EXOSC8 ALDH7A1 PLA2G1B TCF7L2 DNM2 MAP2K7 ULK2 ITGB1 AMPD3 GNG3 RASSF1 SMAD4 GFUS SEC61G TNFRSF13B PIK3R5 WNT1 WNT9A ITPK1 SUCLA2 MMUT MMP7 BTRC KIT OR5P2 GAD1 NAGK TAF4B NPY2R ATP1A2 EHHADH MAP2K6 ITGAV MAPK3 HLA-DRB1 UROD

Column: 13045_2018_650_MOESM1_ESM.xlsx-ST11_KEGG_genesets-Unnamed_30
Genes (124): PRF1 COL2A1 TAF6 CACNA1D RPS6 ABL1 RHOD C8A GSTA4 TCF7L2 APOE PLA2G5 CDIPT CLDN18 LPAR1 WNT7B CREB1 STAT5B UGT1A1 PC TP53 UGT1A3 RFC1 PLK1 CASP3 FLNC HLA-DRA GPX7 RFT1 SESN2 PHKB FCF1 VCAM1 NCK1 CFL1 OGDHL CD40LG IFNA16 RPL28 EMD CFL2 C1GALT1C1 HLA-DQA1 NFKB1 AKR1B1 ASAH2B ADCY1 GSK3B KRAS SMURF2 ITGB2 BDH2 BPGM DGKG SUCLG2 TNFRSF1B CHP2 UGT1A10 PIP5K1B VDAC1 C7 JAK3 TARS2 UGT1A5 SCNN1B ETS1 COX6C NTHL1 ASNS CPEB1 KDR KIR3DL1 ACTG1 INPP5J FLT4 CHERP PIK3CA AKT3 CHIT1 ABCC1 IL13RA2 PIK3R5 PTGS2 PSMC5 MAPK14 HMGCS2 GRIA2 AMPD2 LAMC1 LAMC2 CASP1 HLA-DRB3 RRM1 SHC4 ABCC8 MLYCD HRAS ATP6V1H FLT3 SLC8A1 CYP2C19 FBXW8 PRIM1 STX4 NFATC3 DAO PIPOX CTH ADCY3 RXFP1 CER1 APOC3 MAP2K1 OR5P3 SLC11A2 NFKBIA NUMBL PLD1 LCMT2 CAMK2B RAC1 EHHADH UGT2B4 IFNA6

Column: 13045_2018_650_MOESM1_ESM.xlsx-ST11_KEGG_genesets-Unnamed_31
Genes (128): IFNA17 CR1 MAPK14 FAS AKT1 WNT8A NFKBIB GTF2E1 RAC1 IDH3G PLA2G4E PCK2 EGLN2 MCHR1 IL22 MAPK12 AKR1A1 E2F3 C7 CYP2C19 COX5B SHC3 WNT7A EHHADH COX15 MT-CO3 CASP1 MAP3K7 MYL2 PLK1 RRM2 STX19 SETD1A ACOT8 UQCRQ SMAD2 DPM3 SLC8A1 YWHAQ GLO1 PHKA2 PRIM2 PLA2G12B ACOX2 UAP1 MT-ATP6 ABCD2 PPAT ACACA INSR SOCS4 GCDH EGFR KRAS ATG4C CDS1 SOS1 ASAH1 RPL27A HLA-DQA2 DOCK2 C6 MAML2 CD4 PIAS1 PAK6 MAPK3 MAPK1 ATM PLA2G4B LLGL1 ITGB3 PSMD14 HLA-G SCNN1A CARD18 CAMK2D PIK3CB CYP2A6 HSPA9 HLA-DPA1 NRG2 C8G FLNA DAO OXCT2 CYP26B1 TPO CPT1B VDAC2 GNPTAB PRKX GPX6 GRIA1 ADCY2 NOS1 RAB11FIP1 LAMA4 RFC3 ITGAV CFL1 UTP14C ADCY4 SMURF1 EIF4G2 NRAS ITGB1 COL3A1 GSTM4 NAA38 IGLL1 PLA2G12A INPP4B MAT2A TRMT11 UGT1A8 ITGA11 AMD1 SEPSECS OR6C1 SORD RBX1 GNAS IFNA7 UBE2E3 NME4 HIF1A UGT1A3

Column: 13045_2018_650_MOESM1_ESM.xlsx-ST11_KEGG_genesets-Unnamed_32
Genes (129): ACAA1 JAK2 HMGCS1 WNT7B IFNA8 CHP2 PLXNA3 MYLK NFKBIA FEN1 CAMK2G KIR3DL2 GCDH GCLC PIK3CA PLD2 WNT8B IL6 SELP SMPD1 FGF10 PIP5K1C MAPK3 VANGL2 IL13RA1 PLCE1 CIITA MAOB LDHAL6B CYP2A7 ACSM2A KCNMB3 PCK1 C8B PRF1 OR6C75 RELA MYC ATR C5 FASLG PIK3CD NFATC4 KAT2B RPS6KA1 UTP14A ACO2 SHC3 FGFR3 HMBS TUBA1B PHKA1 PLA2G4B HLA-DQA2 TCF7 COX4I1 ACSS3 CYP2C8 ADCY1 ANAPC7 CD40 PLPP2 ITPR3 UGT1A10 MTFMT MPST ATP6V1H HSPA5 AKT3 GRIA3 AKT2 MT-ATP8 PSMB2 RPS6KA2 MAP2K1 EGLN3 INPP5K RENBP DMD FLT3LG ACOX3 VTI1B CACNA1C CYP2C19 VDAC3 COL4A1 IL10 ENDOG PQBP1 AKT1 LPAR4 WASF3 LSM1 ATP6V1E2 LEP MAPK1 TNFAIP3 CD27 DDOST DHRS9 GSTM4 GMPPA UBA52 EP300 ASPA TAF5 ABCB6 DYNC2H1 CACNA2D3 ATG4D TLR5 GUCY2D KRAS GSK3B DGKA NME5 ALDH7A1 LLGL2 CASP3 UGT1A7 RFC2 STAG2 TRAF6 GOT1 LAMA5 TAS2R43 MAPK12 ACAP1 FLT3

Column: 13045_2018_650_MOESM1_ESM.xlsx-ST11_KEGG_genesets-Unnamed_33
Genes (128): LIG1 SLC8A3 PSME1 DPYS PLA2G1B ELANE CREB1 CHIA E2F2 ANAPC5 ACACB SLC27A2 LAMB1 WNT8A CNOT6L DYNC1H1 RBMX NEFL CTNNA1 TYRP1 MUC2 STAT5A UGT1A8 FLNB AGRN IFNA10 CCL18 GRB2 CACNA1G NRAS DROSHA CD247 KMT5C PRKACA EIF4G1 UBE2J2 UGT1A10 FLT3LG CYP27A1 PLA2G2F NGF CD74 BMP8A SESN3 PFKP TNNI3 ARRB2 ABL2 LAMB2 TGFB3 SYNJ1 CNTF WNT2B RPL30 GZMB FCGR3B POLD4 FGF11 JAM2 AICDA TAS2R40 ACSM5 CP VAV1 ATP5F1D C8G GSTK1 DRD1 PAK6 NCK1 OR10AG1 MAOA LDHA COX6B1 PLA2G4E VCL IL1A PCCA CD59 MAPK1 CACNA2D3 SPN PTDSS2 IL12A MGAT4B CSNK2A2 RBX1 CACNA1C PLPP3 CREB3L3 GRIA2 CTLA4 SMPD1 IRF3 KRAS MAPK3 FGFR1 SUGT1 CYP2C8 ABCB7 RPS6KA3 WNT2 ALDH6A1 BET1 MAPK14 GTF2I HLA-DQB1 CTSH GSTM3 BDKRB1 MCM2 TARS1 FLOT2 CDKN2A BECN2 PIK3R5 LCK UGT1A6 NME1 XPC CHP2 DLL4 TRAF6 LDHAL6A ACOX3 TUBB2B ALDH1B1 NFKB1

Column: 13045_2018_650_MOESM1_ESM.xlsx-ST11_KEGG_genesets-Unnamed_34
Genes (125): TAT ATG3 IRS1 CR2 MYL5 PIP5K1C AP2A2 ASAP2 HLA-DPB1 ITGB2 MCM4 SLC25A17 LHPP GRK7 HLA-DRB4 OLR1 WNT5B IL1A KRAS PLA2G2F LAMB3 CTNNA2 CCL17 FGF12 HIP1 TNFRSF1A MAPK8 PSENEN PLCD4 ALDH2 NFKBIA GNAQ L2HGDH INMT EMG1 KDELR1 TUBAL3 ITGB1 GRIA1 PTPRB ALDH7A1 TRAF3 GRB2 GTF2H4 NPL ATP5PD GMPPB AKT3 ACSL1 OTUD5 H4C16 ULK3 CBR1 DGAT1 UQCRQ UGT2A3 EXOSC6 PGM2L1 CYP2B6 MAPK12 FEN1 TYMP PLCD3 DTYMK DARS1 GDF5 SHC3 WNT8B SETD7 IL4 LIPC UGT1A7 CALML5 NFATC4 RASGRP3 OR6C76 PIK3CB WNT11 ACACB B4GALT6 NFKB1 HSPA4 DRD2 DCTN4 CLDN17 DNMT3L RAC1 AKT2 XPA RPL36 ABCA8 PAK6 SERPINA5 STAG3 AP1G1 ALG6 PRKX ABL1 NRAS GPX5 MUTYH MAP2K7 PRLR ANAPC2 CACNA1F LSM4 COL4A2 CHEK2 PTPRC MAPK3 CACNA1D RAET1L TAS2R41 ATIC CPS1 WNT3 PSMC3 CPE EGF ANAPC7 IKBKG C8B GSTM3 VTI1A RUNX1

Column: 13045_2018_650_MOESM1_ESM.xlsx-ST11_KEGG_genesets-Unnamed_35
Genes (123): MAPK8 CAPN2 HLA-E ABCA4 ITGB3 LSM7 LAMC1 HLA-DQB1 NTNG1 DCLRE1C TXNDC12 ACTG1 CHP2 CTPS1 HIBADH OR6C70 ARRB2 DLL3 TAS2R39 UGT1A4 PIK3CD ACACA UGP2 SPTLC2 C4B LIG1 ALDH7A1 MAPK1 ADCY3 PRKACB EIF4E1B ANAPC4 HLA-DQA1 PLA2G4B FGG CPT2 GSTM2 ANAPC5 FGF13 EDNRA UGT1A8 DRD3 MIF GNAI1 CNTFR ATP6V0D2 MAPK3 DAXX CAMK2A APAF1 MYC EGF NFATC3 APPL1 PARP1 ITPKA PGR UGT1A6 TOLLIP IL5 WNT2B SELPLG RAC1 PRKX CTNNB1 GTF2H2 TRAF6 CTSG MAN2A2 AP2A2 DPYD BDNF PIK3C3 COL4A4 CDKN1A PCYT2 PSTPIP1 HARS2 NFAT5 SKP1 EIF4A3 WNT2 MPV17 ATP5F1D TBPL1 NME2 DGKI P4HA3 NRAS WNT10B DNM3 PSMB5 RPS20 ORC6 PIP5K1C NFKBIB ALDH3A1 GABARAP IFNA21 NDUFA2 ACAA1 CYP2B6 CD14 SHC3 HLA-DRB5 AGL CLDN17 RASSF5 IFNA13 TDO2 PRF1 DYNC1I2 SGK1 SOS1 FCGR2A TREX1 SHC4 PIK3R5 TSNARE1 CCL20 SLC8A1 BMS1 GRK7

Column: 13045_2018_650_MOESM1_ESM.xlsx-ST11_KEGG_genesets-Unnamed_36
Genes (118): NAT10 SOCS1 MAN1A1 FAS TGFB2 GSK3B RELA ATP1B4 GAD2 RPS6KB1 UMPS LAMA4 STK11 UBE2QL1 ALDH1B1 FHIT DAPK3 AKR1A1 GRB2 EGFR POLA1 ITGB3 IL10 DCTN1 UGT2A3 PRKCZ JAK1 C4A DGUOK CACNA2D2 CBR3 ATP6V0D2 PPP1R1A OR5J2 P2RX7 CTNNB1 UGT1A7 BDKRB2 MAD2L1 CCL17 ITGB2 CHRD PARD6B CAPN2 PRL NGFR CDS1 SF3A3 DRD1 MAPK1 CTSL YWHAB CPT2 SOS1 PRKACG CR1 STX8 MAP2K6 DVL1 GTF2H3 PLA2G2F GSTM2 CXCL11 COX5B DRD4 SSBP1 WNT3 SEMA6A NDUFA3 GALK2 EARS2 CHP2 NAA38 TUBA3C NFKBIA ACAA1 GPX1 MAPK14 CCND1 CD55 CAMK2B HLA-DRB3 PKLR UBE2L3 GTF2H1 CTSE RPS19 TAS2R14 PSME2 CDKN2A PIPOX PIK3C2B ARRB1 IKBKG MT-ATP6 LCLAT1 HLA-DQA2 EGF WNT5A MAPK3 HAAO COX7A2L RAC1 MYL2 NSD3 ABCC8 DKK2 IFNA14 TCF7L2 PAK1 PSTK UGT1A5 AKT3 CCL19 PIK3R5 POLR1C NFKB1 SPTLC1

Column: 13045_2018_650_MOESM1_ESM.xlsx-ST11_KEGG_genesets-Unnamed_37
Genes (115): LAMB4 CDH2 HSD17B8 NRAS EIF4E2 UGT1A6 CPT1B SMPD3 NFKBIE OR52A1 TPO OXCT2 SLC9A1 UGT1A4 HRAS STX1B IFNA6 RCL1 IFNA16 NFATC3 GNRHR IL1A PIAS1 UGT2B17 MAGI1 PIK3R5 NFKBIB ABCC10 FAR1 GNAS KRAS ATP5MC3 CAMK2A UCK2 LAPTM4A ENTPD8 UGT2A3 SGCD TUBB8 STK4 DDX46 FBP2 C6 ITPKB CCL21 SI AGPAT3 IL18 GNAI2 WNT6 CIRSR GUCY1B1 LCP2 GPX2 KYNU HLA-DQB1 ATP6V0E1 DYNC1I1 RRM2 CDK7 SH2B3 TAB2 WNT5A EHMT1 CHP2 PPP1CC TGFB2 RPS6KB2 PNMT ARAF CAMK2D FASLG NFKB1 AKT1 IKBKG TCF7L2 COX7A2L FGF19 RELA PRKACA CACNA1C DUSP1 SOCS1 RPS18 DRD5 AKR1B1 NDUFA1 MAD1L1 PIK3C2G ARRB1 DAPK2 GATM ITGB4 CSK KCNJ11 CYP2U1 H4C15 CREB5 PRKX RPS6KA1 CACNA1S HLA-DRB1 LAMA5 MAPK12 RAC1 WNT11 CNOT9 INSR PSMB4 SMAD2 MAN2A1 CRK POLR3C GFUS AP2B1

Column: 13045_2018_650_MOESM1_ESM.xlsx-ST11_KEGG_genesets-Unnamed_38
Genes (112): MAPK3 NFKBIB PPP1CA SETDB1 HLA-DPA1 IFI30 TNFRSF13B UGT1A1 CDKN1A CTNNB1 RBM25 SMURF1 GZMB ALDH1A1 PIP4K2A CAPN2 CTNND1 LAMB1 KDSR PLA2G1B GNAI1 CALML5 AP2A1 CAPN1 AGPAT4 KLRK1 ABCB10 UGT2A1 CCL23 ITPK1 LSM4 IFNE RELA HLA-DRB4 CREB5 TK1 CSK BUB1 MCM3 DAO CHP2 AADAT CYP2A13 CD8A EGFR FBXW11 KRAS ANGPTL4 PLA2G2F PRKACB C5AR1 ST6GAL1 DCTN4 MMUT MAPK1 DDX3X CRKL AKT3 HLA-DRA STX17 ATP5MC3 AKT1 TLR7 ACOX1 PRKAB2 CCND1 POLE2 DCT JAM2 GPX3 TNNI3 LIG1 GM2A DAPK1 PIK3CG HLA-F ITGB4 HSPD1 NFKBIA DRD1 NFAT5 TUBA8 EPOR IKBKG FLNC TGFB1 HRAS OR4M2 DLL1 NME3 POP1 MAPK14 ARAF EARS2 RPS4X DRD2 GNAS ATP6V1C2 RELN ALDH2 CAMK2G CALML3 MYL10 VEGFA TRHR CCL20 DUSP2 LDHAL6A MGLL PFKM AKR1C2 PGM1

Column: 13045_2018_650_MOESM1_ESM.xlsx-ST11_KEGG_genesets-Unnamed_39
Genes (117): MAPK7 AQP2 LFNG RELA MAPK8 AXIN1 CD8B RETSAT PKM PPP1CB PLA2G2D MYL5 UGT1A4 B4GALT3 IFNA7 CALML5 LAMP1 GUCY1B1 LTA4H SRGAP3 CNOT1 CSNK2A1 FCGR3A CCL22 CACNA1C PRF1 IKBKE EP300 AADAT PRPF40A RAC1 ACTB STK36 MAPK3 SGCG ABCD1 CACNA1F NFKB1 CAMK2B UGT8 LCMT1 IRS1 PTEN AKR1C1 WNT6 PFKL MT-ATP8 OR51S1 FLNA OTC IL11 ITGB5 GBE1 ZBP1 CTLA4 RUNX1 PRKAA2 MCM6 PSMC1 CDIPT BBC3 TGFB2 H2AB3 THBS1 PLCG1 GNRH2 CSF2RB POLD1 CUL4A TGFB1 MAPK1 MAPK12 ABCB9 POLR3G GPAT4 CYP3A7 DRD5 PRKACG IFNG CCND1 PGS1 CDKN2A IDH2 GAB2 AKT2 ATP5MC2 TK2 CMAS PIK3R5 KIR2DL5A EEA1 PIK3C2A TUBA4A TCF7 NMUR2 PRKAG3 ITGB7 C5 IL3RA ECI2 IRS4 EPRS1 GNAI2 PRKACA CAMK4 SLC27A2 STUB1 HLA-E WNT10B APC MCCC2 VAV2 RPP38 NRAS TLR8 LPL TPH2

Column: 13045_2018_650_MOESM1_ESM.xlsx-ST11_KEGG_genesets-Unnamed_40
Genes (115): UGT1A3 UBE2G2 STK36 FAS ECI1 CYP1A1 DYNC2LI1 JAG1 PKLR AKT2 TRAF2 SSTR2 IKBKG TGFB1 UGT2B15 NCK2 TAF4B CXCL10 CBLB FGF20 YWHAB DECR2 PLCG2 WNT5B VEGFC HLA-DRB4 TNNI3 NECTIN3 PDE3B RPS4Y1 LYPLA1 PLA2G12A BCAT1 EPAS1 UGT1A9 MCM5 IL2 HLA-DRB5 GRK1 ABCA13 TJP1 PIK3R1 ITGB3 GNAS CUL4B HLA-DPB1 CSF2 GPX4 FARS2 UPP1 CTSO ACOT12 POP4 L1CAM MYL2 GNRH1 IL6 IL3 UGT1A1 OR4N2 IFNA8 MAPK3 VAV2 PTGES MYC CCL19 ALG5 AXIN2 PRKAB1 ATP5MC1 ITGB6 CAPN1 CDKN2B PIK3R3 PXN APAF1 THOC3 GNAQ SETD2 LPL GUCY1A1 ASAH2 RAC1 CD247 ALDH9A1 CPT1A ACMSD CSF2RA LDHC CAMK2D CXCL12 RDH12 GADD45A BDKRB1 PSMB7 MARCKSL1 NFKBIA ATP6V0E2 NFKB1 PTEN PIK3R5 PIP4K2C PRODH2 POLD2 POLR3F CNOT10 FLNB TRHR TNNC1 EGF GRB2 TPO ITPR1 PGM3 POLR3D

Column: 13045_2018_650_MOESM1_ESM.xlsx-ST11_KEGG_genesets-Unnamed_41
Genes (114): EDNRB CACNA2D2 SCP2 CCL16 ITPR2 GNPDA1 ACSL3 CARD9 ABCA9 ARHGDIA HLA-DRB1 MAML3 TUBA1C CYP3A7 FZD10 PIK3R2 GPX1 PIK3R3 FOXO3 CACNA1F SSTR3 PRKAA1 ERCC8 C4BPB TH RPS6KA1 GSTM5 YWHAB ATP6V1H AGTR1 ALDH3A2 MAPK1 INSRR POP5 PRKACB CCR10 G6PC2 AUH MAPK8 PRKAA2 FASLG ARAF GUCA1B FABP1 PRKG1 TAS2R38 VAPA AREG EXOSC7 MYH9 B4GALT2 CSNK2A2 PCK2 RELA HLA-DRB4 PLD1 RIPK3 CASP8 NCK2 TCIRG1 UGT1A3 ATP5PB UGT2A1 MYC DKK4 LAMC2 INSR OAT HLA-DQA1 BDNF GPX5 IL23R CALML3 RPS5 HRAS BTRC TGFB2 PSMC2 PRUNE1 KRAS IFNA10 TCF7L1 GLI1 ITGB5 SETDB2 AKT3 ITGB7 MYL2 ATP5PD CDKN2A SGCA SNU13 IDH1 CLDN18 CD40LG PLA2G1B BCL2 POLE CYP1B1 IKBKG CAMK2G CDH1 RAPGEF3 CFL2 TNFRSF10B LRAT CSF1R PTK2B PIP4K2C NFKBIB SOS1 GAPDH PPP2CB GGA2

Column: 13045_2018_650_MOESM1_ESM.xlsx-ST11_KEGG_genesets-Unnamed_42
Genes (109): ADPRM GANC HACL1 SSTR1 GMPPA TGFBR2 HDAC1 PRKG2 ATP5F1E NFATC2 TGFB1 RAB5A TAB2 CAD CPT1A MINPP1 LSM3 RPP25L PLOD3 FAH VEGFB MGAT5B COX4I1 UBE2G1 PSMB6 FCGR2B PIK3R5 PRKAA1 PKM ENO3 CFL1 EGFR CACNA1S STS GZMB ITGB6 CPT1C EP300 TICAM1 PLA2G2D DGKQ MAPK8 ATP6V1E2 CD4 MYLK HLA-DQA2 RDH11 IFNB1 RPL22L1 HLA-DRB4 CCNH MAP3K14 KRAS STAT5B GNB1 NFKBIA MAPK1 OPLAH MADCAM1 CDC23 CYP3A43 CSF3 BCAT2 PRKACG ABCB5 PHKB ARHGDIB PNPLA3 OR52R1 LAMC2 ARPC5L DHH SMURF1 CTSV SGCB HLA-DPA1 SOS1 ACSL4 UGT1A10 UGT1A3 HRAS PRPF40B TGFB2 CKM ACTB WNT5B CAMK2A PRKACA MYL5 PDGFA SMO NRAS C4BPA DDB2 GPX1 ITGAV ENDOD1 CDK4 MYL10 MYH11 APAF1 FOXO3 AP2A1 HLA-DRA CSF2 IFNA13 NFAT5 CCNA2 PPP2CA

Column: 13045_2018_650_MOESM1_ESM.xlsx-ST11_KEGG_genesets-Unnamed_43
Genes (104): COX5A CALM3 HLA-DRB1 ITGB7 PLPP1 GCLM GTF2H4 TAS2R20 UBE2I PAK5 TGFB1 ARHGAP5 GNAS GSTK1 HLA-DRB5 ATP1A1 MAPKAPK3 ECSIT CAMK2B PDE3A PHKA2 PTPRZ1 RPP25 MCM7 DYNC1LI1 IPPK UGT1A8 PSMB8 G6PC1 MYH10 IRF3 NDUFA2 GTSE1 HLA-DRB3 CDIPT ALG9 PRLR GUCA1A GSTM5 GNAI1 UGT1A5 MYL5 ITGAV RPL26L1 HDAC2 CDS2 CAMK2A PLD1 CYP4A22 CES1 PRKACA NFKBIE STRADA EGFR PCK1 ENO2 APAF1 ACY1 PPP2R1A CCL21 TP53 MYC VEGFA APC ITGB4 NFATC1 CBL PRKACB PIK3CG NRAS CSNK2B CHUK GRB2 IL4 MAPK1 PDE4B FZD5 PCK2 MAPK3 SOCS3 NSD1 C4B PDGFC ABCG5 SOS1 LSM2 CMPK2 GPI PIAS1 HLA-DQB1 BCKDHA BCL2 CIITA CD40 PLD2 UGT2A1 TGFBR1 MAPK14 ITGB1 HRAS AP3M1 DIS3 IL33 CSF1R

Column: 13045_2018_650_MOESM1_ESM.xlsx-ST11_KEGG_genesets-Unnamed_44
Genes (112): PLA2G1B PHKA1 IRS4 PLPP2 GMPPB ABCG8 PRL PRKX PDE4C ID3 TCIRG1 MOGS IFIH1 MAPK3 TGFB3 TGFBR2 UGT1A7 PLA2G12A C4A HSD17B10 CCL23 OR51F2 STAT5A MAPK12 SIAH1 DGKQ PRKACG RUNX1T1 CDKN2A TCF7L2 UBA7 PRKACB PEX1 INPP4B RPS6 SYMPK CYP2A6 IFNA14 UNC5A PIK3CA MAPK1 IKBKG NCSTN RELA ITGAV SHC3 PLCB2 UGP2 SRSF8 PRKG2 TNF ADCY4 IL5 TCF7 LAMB2 DAG1 PIK3R5 PIPOX ENO3 SRD5A2 RAB5C PSMA6 ROCK2 LCK FH PYCARD ARAF CDC42 POP7 SOCS3 PIP5K1C ITPR1 HLA-DRA CTSC GPX2 CACNA2D2 SH3GLB1 HLA-DRB5 CCND1 HLA-DPB1 PGAM4 PIK3R3 CD3D FABP4 SOCS1 NDUFA3 GNAI3 BCAR1 SAT2 PDGFB UGT1A9 VCL CAMK2D TNFRSF13C GGT6 BCL2L1 ATP6V0D2 SOX17 TAS2R50 BUB1 POLR1E MCCC1 GTF2H3 HLA-DRB3 ITGB1 GLI1 TP53 CNTN1 H4C14 UGT1A10 E2F3 ARHGEF4

Column: 13045_2018_650_MOESM1_ESM.xlsx-ST11_KEGG_genesets-Unnamed_45
Genes (103): STK11 IFNA5 CYP2A7 DGKB KRAS SUFU TUBB1 NDUFA1 SMAD5 GNAI3 BDKRB2 PSMA7 MET IKBKG MAPK1 HRAS ARNT CAMK2B RELA APH1A IL10 LAMB2 PRPH2 POLR3GL FOXO3 IL13RA1 NLGN2 IFNA16 KCNMB2 ALDH9A1 LAMB4 VEGFC TAS2R45 MAP3K14 OR13H1 MYL10 MAPK14 PIK3R1 UBE2H FGF9 CTNNA2 FBXO5 AGPAT1 H2BC3 TNNC1 CCND1 RPLP2 CSNK2A1 E2F2 PDE3B VPS4A PRKCB UQCRHL SRD5A1 CACNA1S CDS2 EP300 CD55 IL18 ACTG1 RAC1 DUSP7 ADH7 CSF1 TCF7L1 SF3A2 NT5C1A TIAM1 GSTA1 FOXO1 PAK6 C5AR1 ANPEP PIK3CB NUDT12 GNA15 CD3E CHEK1 VEGFD RPP30 PIK3CA UGT1A8 VEGFA GNAS FUT8 GPX3 CDKN1B CSF2RB ITGB1 SOS2 UBA1 NAT2 PIK3R5 GNAI2 HLA-DQA1 CPT1C WNT16 DTX4 PGM1 ENO2 GBA1 IL22RA2 PLD2

Column: 13045_2018_650_MOESM1_ESM.xlsx-ST11_KEGG_genesets-Unnamed_46
Genes (101): TAS2R8 PDGFRA MAPK8 UGT1A7 CCL22 PDE4A CAMK2G UGT2B10 ATP4B TNFRSF10A CACNA2D4 CSH1 RPL22 ARFGAP3 TGFBR1 LAMA2 PIK3CA CTNNB1 UTS2R PIK3CB AP3D1 CD82 CLDN16 TUBA3D PIK3CD UQCRQ IFNA4 GPX4 ADH6 ABCD4 DGKG CDKN1A FABP2 PIK3R5 SMNDC1 CYP4A22 FGF8 ARAF ALDH3A2 AGPAT2 MYL10 HCLS1 MFNG PIK3R2 RND1 ITPR1 ADCY8 COX7B2 MAPK12 ATP6V0E1 CFH KRAS SLC25A6 PIK3R3 IKBKG PSMB1 PPARA SOS1 ITPR2 H2AX RBX1 GNAO1 OR9K2 POLR3A DNAI1 HBEGF RELA PAK1 RPP40 CYP3A43 IL1B VEGFB PRKX DDIT4 TPR CSNK2A2 MGAT1 PTPN11 WEE2 DGKB CNOT6 HLA-DQA2 NFATC4 RAF1 GGT7 CSF1 PPP3CB UBE2J2 BMP4 SGO1 TPM4 SPP1 PRKACA HLA-DRB3 GNA11 IGSF5 KIR2DL5A IL6 UGT1A6 ATP6V1D ITGB5

Column: 13045_2018_650_MOESM1_ESM.xlsx-ST11_KEGG_genesets-Unnamed_47
Genes (97): ITGB6 PKP2 ATP5F1D CD3G EGF GNAI1 CKMT1B VDAC1 SUFU RBPJL CLDN23 KLRC3 DGKG VEGFC RELA ASH1L UGT2B7 HSPA6 NRXN3 ATP6V1D LAMB3 NCK2 RPL23A ABCD3 PIK3CA LDHB PTEN TGFBR2 CTNND1 CEL TAS2R46 GSTO2 PTTG1 CAMK2A MAPK14 BCL2L1 MYC SKP1 BDKRB1 BCL2 REXO1 TP53 PRKACG GNG13 PLCG1 NFATC4 PLA2G1B APAF1 CALML3 CFB DUSP5 PSMA8 ACTC1 KRAS TGFB2 DNM2 SEC61A2 EZR CD164 BCAS2 PYDC1 PIK3CD GSTA1 PCK1 HRAS CAMK2D ATP6V1C2 ITPR2 IRS2 MCM2 PRLR ATP1A3 TRAF2 DGKA MAPK1 NUDT2 IKBKG IL3RA H2AZ1 UQCRHL GSTA2 ADAR CYP7B1 CYP4F3 CALM3 PRKCA IFNA2 BIRC2 PIK3CB DCTD FST PLCB1 PRKACB HLA-DQB1 HLA-DRB1 FGF7 DHRS4

Column: 13045_2018_650_MOESM1_ESM.xlsx-ST11_KEGG_genesets-Unnamed_48
Genes (98): TAS2R7 SLC25A5 RAF1 ACTG1 CAMK2B CBLC G6PC2 AXIN1 MAPK12 ATP6V1A TGFB1 FADD FARP2 FAS ATP4A ITGB7 CTNNA3 MET ARHGEF2 YES1 ADAM10 CALML3 GMPR2 COL11A1 PITX2 ALDH1A3 TNFRSF10D ALDH3A1 CTNNA1 VEGFB GPAT2 APAF1 LSM2 IFNGR2 HLA-DRA ADCY9 BMP2 TRAF6 SORT1 ALCAM HSPA8 ACTB CYP1A1 UGT2B4 CCNA1 H2BC5 PRKX CPB2 BDKRB2 GNA12 ARF6 STAT5B HRAS CDK6 PLPP3 VDAC2 PPP3CA SCP2 PIK3CB CDK2 MAPK1 PEX11B DGKI PLA2G4E CALML5 FGF6 CAMK2G NCBP2 PTTG1 DCT PYCR3 RPL18 IFITM1 CDKN1B UGT1A9 APC DUSP6 PLCG2 GGT5 GJD2 TCF7L1 LAMC1 IL3 POLR2B CSF3R CSNK1A1 PRKAB2 TGFBR1 ATP6V1H EZR HLA-DRB4 RIGI REXO2 PRL PTK2B TNNC1 FGF23 UGT1A6

Column: 13045_2018_650_MOESM1_ESM.xlsx-ST11_KEGG_genesets-Unnamed_49
Genes (95): NCK1 MAVS TJP1 RELA LCP2 TAS2R13 COL1A1 FBXW11 CD46 UGT1A5 GNAI2 IFNA1 SELE PEX19 CDC27 POLR2A BMP2 RPL18A ARAF C2 CSNK1D LAMC1 LTC4S HGSNAT PIK3CG PPP2R1B ATP1A2 MAOB TRAF6 UCK1 WAS CALML3 NFKB1 PDE6C CSNK2B GAPDH LIPF SLIT1 PRKACG CALM3 NFATC3 ATP5F1A PRPF8 HSP90AA1 TNFRSF14 PIAS4 CAMK2D CYP1A2 CDK4 NFATC4 PLCE1 LAMA3 DGKA PLCZ1 GLI2 CDH2 PPP1R12B FASLG DUSP3 CXCL12 CHRM1 ARPC1A LAMC3 RBX1 TGFB3 AKR1D1 GAMT PRPH CD59 PRKCB NGF G6PD HLA-F ITGAV GNA13 PIK3CD XRN1 MSH2 PRKAB1 CD4 CHEK1 CACNA2D4 PPARA FGF5 FGF18 EP300 ALDH3B1 GAA MAP3K2 CSF2 MAGI3 DCP2 NPBWR2 PLCG1 VPS36

Column: 13045_2018_650_MOESM1_ESM.xlsx-ST11_KEGG_genesets-Unnamed_50
Genes (90): HSPD1 TP53 EGFR PI4KB LAMA2 TLR4 ALDH3B2 KIR2DL1 CD8A ITGB1 IL4 PLCG2 LAMA4 ARAF IRS2 MAPKAPK2 GNA11 SLC25A4 GSTK1 TGFBR2 XRN2 UGT2B17 HLA-E ATF6 PRODH COL11A2 APC PROS1 FZR1 GGT6 CSNK1E PLCB2 RELA CCL4L1 VDAC3 PARD6B PIK3R1 MYBPC3 PIK3CG CBLC CRK VDAC1 GLI2 ATP5PF TGFB3 TAS2R19 ADCY6 DCK CAMK2G KLRD1 AQP7 IFNE PRKAA2 ADH7 PLCG1 SLIT3 WAS MET GRK1 H3-3B AXIN2 HSD17B12 NPBWR1 CDC42 DGKI FCGR2C GSTA2 CCND1 TGFB2 SESN1 PDE6D RPL19 DDX3Y UQCRB BMP7 IRAK4 UBE2L3 CALML5 TNFRSF10B ABCA2 CDC25B TCF7L2 GNAI3 CDC25C PIK3R5 ODC1 ECH1 DERL1 GPI PYCARD

Column: 13045_2018_650_MOESM1_ESM.xlsx-ST11_KEGG_genesets-Unnamed_51
Genes (97): PIK3R2 E2F3 CLDN16 STAT5B COX7A2L ADCY7 CD8B TRAF6 AMHR2 CDC25C UGT2B10 CYCS POLR2D GGT7 PDGFD TGFB1 ALYREF LAMA5 CSK CHRM2 CD9 THBS3 NFATC3 TAS2R10 PDE4D PRKCG IFNE PLCB2 SHC1 PIP5K1C MET PRLHR NFATC2 UGT2B15 PLCZ1 RALGDS PIK3R3 TAB2 PLCG2 VDAC2 SERPINF2 NFKBIB UGT2B17 NHLRC1 ITGA10 RPL21 CBLC PAK5 AKR1C2 TGFB3 PLIN1 ADCY3 PIK3R1 PRKAA1 OR51B5 PTCH1 CLCF1 ATP5PF HRAS COX6A2 TUBB6 C1S NRG4 RAB31 PIK3CG TUBB2B TBK1 PHOSPHO1 HLA-DRB5 ALDH4A1 CDK4 TGFBR1 TNFRSF10C CXCL8 RELA ADH6 ADCY1 TPM4 MAOA ALDH9A1 GLI3 TPM3 ATP6V1E1 IDH2 BTRC ADCY8 IL5 GTPBP4 PLA2G4E SH2B2 KRAS EXOSC9 DNASE2B CCL24 CD40LG ATP5ME PTPRM

Column: 13045_2018_650_MOESM1_ESM.xlsx-ST11_KEGG_genesets-Unnamed_52
Genes (95): PRKCD SRC OSMR ITPR1 SPHK2 SDHA DDX39B PTK2B CKMT2 KLRC1 PDGFC CD8A INPP5E MAPK9 PIK3CG THBS2 CCND1 ADCY9 RALB CLDN23 MAP3K14 GSK3B PDE6A POLR2C UGT2B7 RAB11A PRKCB MAPK8 GNAI1 CRKL HRAS CDH1 STING1 STAT5A CD6 CDC20 PAK5 CSF2RB NTN1 UGT2A1 UGT2B15 PTCH1 DUSP4 GNL2 AGA SERPINE1 AOX1 FGF3 VDAC3 CSH1 IDE TAS2R31 RAP1A RPS3A TP53 IFNG PIK3R2 ARPC5L SLC9A6 LCLAT1 TRAF5 TOMM40 CYCS C3 HSP90AA1 TCF7L1 NECTIN4 TRAF6 GGT5 CYP4A22 ADCY8 NLRC4 ATP6V1B2 HLA-DRB1 SGCD CALML3 LTA PIK3C3 ITGA10 TGFB3 OR10J5 EXOSC10 LTBP1 NFKBIA LAMB1 PROC UBE2N NFATC1 SOCS3 GLI3 IDH1 ALDH3A2 AKR1C1 ACTC1 PRKX

Column: 13045_2018_650_MOESM1_ESM.xlsx-ST11_KEGG_genesets-Unnamed_53
Genes (92): PLN TRAF6 ITPR2 ATP5MC3 DHRS4 PPARD ALDH1A2 FABP3 IL1RAP CD8B IL20 LCK FLOT1 HLA-DPA1 UCK1 HSPB1 OCRL PRIM1 ATP6V1B1 TPM4 PRKCA IL3 INPP5D TUBB CLDN17 CACNG5 PLCG1 KRAS TRADD GNL3 C1QB UBE4B SDHA RAP1A IFNGR1 KIR3DL3 CCL16 CYP1A1 HLA-DRA MYH3 ARAF MSH3 PIK3C2B UQCRQ HPGDS PLCB1 TRAF3 CWC15 GALM AP3M2 ACTG1 SKP1 RAPGEF3 TP53 E2F2 RHOH CCL4L2 FGF4 TCIRG1 CSF2RA GSK3B ALDH3A1 COL1A2 CCND1 TGFBR1 SGCG SGCD BMP8B CDC25A EDC3 MAPK8 IL12B FGA UGT2B4 LAMA4 PIK3R1 WNT16 ATP6V1A BCL2L1 PAK1 GNAI2 THBS1 RPL10A CALML3 PTEN PYCR2 LEFTY1 NPFFR2 IL1B RAF1 SOS2 YWHAZ

Column: 13045_2018_650_MOESM1_ESM.xlsx-ST11_KEGG_genesets-Unnamed_54
Genes (87): FBXW11 POLR3A GNL3L ADCY6 PRIM2 PI4KA CACNA2D4 YWHAH DCPS CAMK4 MAPK14 BDKRB1 VEGFA KLRC2 WNT16 H2AC12 ATP6V0D2 PIK3R3 SYK ALDOA LAMA5 TAAR6 AMH CDKN2B ACTB HSP90B1 FGF1 CCNE2 PDGFC EGFR CYP3A43 GUCY1A2 CDC42 MAPK10 SGCA PIK3R5 CCND2 ADCY9 SGCG SERPINE1 DDX23 ATP6V1E1 ODC1 PLCB3 YWHAZ L1CAM RALA IGSF5 CD40 SEC61A1 MGRN1 CD44 CRK OR2H1 PLCG2 PIK3C2G UGT1A5 PIK3R2 MYH2 ATP5F1D KRAS ACSL5 TP53 RPS27L CACNG4 UPB1 LRRC4C VWF IL1B ACTC1 HCK FABP5 CDC6 ITGA10 TAB2 CHMP4A PLA2G2C UGT2B17 OCLN SLC18A1 TGFB2 ADH7 GNPAT HLA-DRB3 ATP5MC2 TRAF2 PIK3CA
